Paper: PMC12389705
Source: Rummagene, which extracts columns of genes from supplementary tables. Genes are given as human symbols even where the study used another organism, and not in the table's order.

Column: pharmaceuticals-18-01136.nxml-Table_2-Gene
Genes (21): ABCB1, CDK1, CDK2, EGFR, ESR1, GSK3B, IGF1R, KDR, MAPK3, MAPT, MCL1, MMP2, MMP9, NR3C1, PARP1, PIK3R1, PPARA, PTGS2, SRC, TERT, TH
